Gene lists read by software from the paper's tables and supplementary files (Rummagene). Names were converted to human gene symbols, whatever the organism studied; row order is not kept.

Genes (40): SLC25A4, TNNC1, MYL2, SCN5A, GLA, TTR, DSP, DSG2, PLN, ALMS1, LMOD2, PKP2, GATA4, TPM1, TAB2, MYBPC3, FLNC, NKX2-5, NEXN, APOA1, LAMP2, MYH7, DMD, CASZ1, GATA6, TBX20, PLEKHM2, EMD, BAG3, PRDM16, TNNI3, TTN, GLB1, FKRP, LMNA, TNNT2, RYR2, DES, RBM20, NRAP
Column: fcvm-10-1254272.nxml--Gene; Table1.xlsx-Sheet1-Supplemental_Table_1_Diagnostic_variants_observed_in_the_study_patients
Caption: (6.7%), LMNA (6.7%), MYH7 (5.2%), TNNT2 (4.5%), FLNC (4.1%), RBM20 (3.6%), and BAG3 (2.2%) (**Table 2**)  Distribution of LP/P variants by geneTTNDSPLMNAMYH7TNNT2FLNCRBM20BAG3NRAPDSG2SCN5ADESDMDMT-TL1PKP2ALMS1MYBPC3PLNTBX20TPM1EMDMYL2PRDM16RYR2GATA4GLB1LAMP2LMOD2TAB2TNNI3APOA1CASZ1FKRPGATA6GCOM1/MYZAPGLAMT-TKNDUFVK, SMCHD1NEXNNKX2-5PLEKHM2SLC25A4TAZTNNC1TTRUndisclosed gene

Genes (98): NKX2-5, LAMA2, RYR2, FHOD3, DTNA, GLA, MYOT, ABCC9, ANKRD1, PRDM16, FLNC, DMPK, MIB1, CDH2, SCN5A, EYA4, TBX5, FHL1, CAPN3, SOS2, TTN, HAND1, MT-CO2, TCAP, PKD1, CRYAB, SDHA, LAMA4, TNNT2, DSC2, ACTN2, KLHL24, TMEM43, MYH6, JPH2, TPM1, TTR, DPP6, GATA6, VCL, TAB2, ANK2, ACTA1, FKTN, TNNI3K, TGFB3, TNNI3, ACTC1, TRPM4, DES, LDB3, MYL2, NF1, PLEC, SYNE2, CACNA1C, CACNB2, DYSF, MYPN, SCNN1B, DSP, RASA2, DSG2, RAF1, BAG3, PTPN11, PRKAG2, RBM20, NEXN, EEF1A2, JUP, TNNC1, DMD, COL4A4, MT-CO1, MYL3, SLC22A5, MAP2K2, GATA4, CBL, LZTR1, LRRC10, MYBPC3, CASZ1, MYRF, PKP2, CHRM2, MYH7, LMNA, HCN4, ILK, KCNQ1, SHOC2, NEBL, AKAP9, EMD, CTNNA3, TXNRD2
Column: Table2.xlsx-Supplement_2-gene_name

Paper: PMC10546047
